Paper: PMC8055882
Gene lists read by software from the paper's tables and supplementary files (Rummagene). Names were converted to human gene symbols, whatever the organism studied; row order is not kept.

Column: 41598_2021_87859_MOESM1_ESM.xlsx-1-Unnamed_2
Caption: 26.6 (SD 4.4) kg/m2, the prevalence of hypertension and diabetes mellitus type II were 32.**1**  Supplementary Information 1
Genes (84): CAMK2D THRB ERBB4 CDKN1A GJA5 TUBA8 CDK6 FBXO32 TBX5 XPO7 PPFIA4 PHLDB2 GOSR2 CYTH1 XPO1 NKX2-5 ZFHX3 CASZ1 PKP2 CUL4A GCOM1 SCN10A OPN1SW SNRNP27 MYOCD AOPEP GNB4 SCMH1 HIP1R DPF3 LHX3 SLC35F1 PTK2 AKAP6 LRIG1 MYO18B TTN PPP2R3A KCNJ5 SSPN REEP3 SPATS2L MYH7 NEURL1 KCND3 RPS2 AGBL4 CAND2 XXYLT1 FBRSL1 DGKB GYPC GTF2I KCNH2 NAV2 MEX3C CAV1 KCNN2 SLC9B1 CASQ2 SMAD7 UST C1orf185 CEP68 NUCKS1 ASAH1 SYNE2 SIRT1 LRMDA HAND2 BEST3 ARHGAP10 ATXN1 KDM1B CREB5 EPHA3 ZPBP2 IGF1R SYNPO2L NACA KIF3C RBM20 USP3 SLIT3
